Gene lists read by software from the paper's tables and supplementary files (Rummagene). Names were converted to human gene symbols, whatever the organism studied; row order is not kept.

Genes (14): CDCA3 CP FURIN GDF15 IL6 LCN2 MUC1 NUPR1 PARP10 PARP14 PARP8 PARP9 TFR2 TP63
Column: 12885_2025_14291_MOESM2_ESM.docx-0-AccID

Paper: PMC12210930
